Paper: PMC8740118
Gene lists read by software from the paper's tables and supplementary files (Rummagene). Names were converted to human gene symbols, whatever the organism studied; row order is not kept.

Column: fphar-12-734443.nxml--RNA_target
Caption: to transmit exogenous RNAs and suitable particle size ranging from 30 to 150 nm (**Table 2**)  Exosomes-based nano-systems for RNA deliveryPAK4Galectin-9KRASCltcHGFGRP78miR101VEGFBCR-ABLmiR126HuRCDK4c-Myc
Genes (8): VEGFA KRAS MYC ABL1 HSPA5 HGF PAK4 CDK4
